Paper: PMC12341787
Source: Rummagene, which extracts columns of genes from supplementary tables. Genes are given as human symbols even where the study used another organism, and not in the table's order.

Column: ACEL-24-e70092-s002.xlsx-S2-Unnamed_11
Genes (10): CAMK4 DEFA1 DEFA1B DNAJC3 KYNU NBEA PSMA1 PYHIN1 RAB27B TSHZ2

Column: ACEL-24-e70092-s002.xlsx-S3-Unnamed_4
Genes (16): ARHGAP15 ATM CAMK4 DEFA3 DNAJC3 IFI16 KYNU NBEA PDE3B PSMA1 PYHIN1 RAB27B SATB1 TBC1D5 TSHZ2 UGGT2

Column: ACEL-24-e70092-s002.xlsx-S6-Unnamed_10
Genes (34): CEP85L CHD6 DEFA1 DEFA1B DOCK4 FAR2 FBXL17 GALNT7 JARID2 KLRC1 KLRC3 KLRC4-KLRK1 LILRB1 METTL15 PGCKA1 PHKB PUDP PYHIN1 RGS18 RHOXF1 RIN3 RPS4Y1 RTN1 SEC14L1 SELENOP SGCD TBCA TRDMT1 TRIM5 USP9Y UTY WDFY4 XKR6 ZNF804A

Column: ACEL-24-e70092-s002.xlsx-S7-Unnamed_4
Genes (56): AOAH BACH1 CEP85L CHD6 CUBN DDX27 DDX3Y DEFA3 DOCK4 DYNLT1 EIF1AY FANCE FAR2 FCGR2A FCGR2B FCGR2C FCGR3A FCGR3B FKBP5 GALNT7 GMDS HSPA6 IFI16 ITFG1 JARID2 KLRC1 KLRC4 KLRC4-KLRK1 KLRD1 KLRG1 KLRK1 LILRA2 METTL15 NFRKB PHKB PYHIN1 RBAK RGS18 RIN3 RPL10A RPS4Y1 RTN1 SEC14L1 STAU1 SYTL3 TMEM181 TMEM45B TRDMT1 USP9Y UTY WDFY4 XKR6 ZFY ZNF746 ZNF777 ZNFX1
